Paper: PMC11918821
Source: Rummagene, which extracts columns of genes from supplementary tables. Genes are given as human symbols even where the study used another organism, and not in the table's order.

Column: HUMU2024-4830045.nxml-Table_1-Gene
Genes (48): AIP APC ATM BAP1 BMPR1A BRCA1 BRCA2 BRIP1 CASR CDC73 CDH1 CDK4 CDKN2A CHEK2 EPCAM FH FLCN MAX MC1R MEN1 MET MITF MLH1 MSH2 MSH6 MUTYH NBN NF1 NF2 PALB2 PMS2 POLD1 POLE PTEN RAD51C RAD51D RET SDHA SDHAF2 SDHB SDHC SDHD SMAD4 STK11 TMEM127 TP53 VHL WRN

Column: HUMU2024-4830045.nxml-Table_2-Gene
Genes (23): APC ATM BAP1 BRCA1 BRCA2 CDH1 CHEK2 FLCN MLH1 MSH2 MSH6 MUTYH NF1 NF2 PALB2 PMS2 POLE PTEN RAD51C SDHA SDHB SDHC TMEM127
